Gene lists read by software from the paper's tables and supplementary files (Rummagene). Names were converted to human gene symbols, whatever the organism studied; row order is not kept.

Genes (12): CD177, CHIT1, IL5RA, NLRP6, OLFM4, PI3, RPL13, RPS16, S100A12, S100A8, S100A9, VSIG4
Column: Table_2.xls-Table_S2-Supplementary_table_2_-_Oligonucleotide_primer_sequences_used_in_RT-qPCR_assays_Fw_-forward_Rv-_reverse

Paper: PMC11074352
